Paper: PMC10543914
Source: Rummagene, which extracts columns of genes from supplementary tables. Genes are given as human symbols even where the study used another organism, and not in the table's order.

Column: fimmu-14-1237764.nxml--Antigen
Caption: being researched (175). CAR-T cell-based treatment is often used in clinical trial studies ( **Table 4**)  Examples of CAR-T cell clinical trials as novel therapeutics in colorectal cancerNKG2DLCEAEGFRHER2CD133MUC1c-MetEpCAM
Genes (5): EGFR, ERBB2, MET, MUC1, PROM1
